Paper: PMC9408987
Gene lists read by software from the paper's tables and supplementary files (Rummagene). Names were converted to human gene symbols, whatever the organism studied; row order is not kept.

Column: ijms-23-09271.nxml--Primer_Name
Caption: PCR instrument (CFX connect, BIO-RAD, Hercules, CA, USA). The primers used are shown in **Table 1**  The primer sequences used in this study for qPCRMethyltransferasesMETTL16METTL14METTL3WTAPKIAA1429DemethylasesFTOALKBH5Binding proteinsYTHDF1YTHDF2YTHDF3HNRNPA2B1HNRNPCYTHDC1YTHDC2Aging-related genesE2F3FOXO1IRS2MST1SIRT3ADCY9PRKACBCREB1PER2Reference geneGAPDH
Genes (5): E2F3, FOXO1, IRS2, MST1, SIRT3
